Gene lists read by software from the paper's tables and supplementary files (Rummagene). Names were converted to human gene symbols, whatever the organism studied; row order is not kept.

Genes (133): ADAMTS16, ADM2, AJUBA, ANGPTL4, AP1M2, APELA, APOBEC3D, AURKA, B4GALT1, BANK1, CARD11, CCN2, CENPW, CHMP4C, CLDN7, COBL, COL14A1, COL1A2, CTCFL, CTSH, CXCL1, CXCL3, CYBA, DAZL, DLGAP5, DMRTA1, DNMT3B, DNMT3L, DOCK2, DYNAP, ELL3, EMP2, ENPP1, EPHA1, ESCO2, ETS1, EZR, F2RL1, FBN2, FES, FGF19, FLT1, GATA5, GATA6, GDF3, GPC3, GPSM3, GRB7, H1-5, HASPIN, HFE, HLA-DPB1, HLA-DRB5, HMGA2, HMGN5, ICAM1, ICOSLG, IDO1, IL4R, IL6, ILDR1, INPP5D, IRF4, ITGA5, ITGAX, JAML, KDR, KIF20B, KIF4A, KRT8, LBP, LCK, LHX4, LOXL2, LYN, MICA, MYL12A, NCAPG2, NLRP12, NR6A1, NRK, ORC6, PDPN, PERP, PGR, PIK3R6, PLAC8, PLEKHF1, PODXL, POLD1, POLR3G, PRKCQ, PSMB9, PTAFR, RAB25, RAD51, RAD51AP1, RARG, RAX, RCC2, RDH8, REEP4, RFWD3, RTKN, SDC4, SFRP1, SFRP2, SH2D3A, SIX1, SLC13A4, SLC26A8, SNAI1, SPAG5, SPINT1, SPN, STIL, SYK, SYT10, TBX3, TEK, TERF1, THEMIS2, TLR2, TMC1, TMEM102, TPX2, TWIST2, WDR62, WEE1, WNT3A, WWC2, ZBTB7B, ZWINT
Column: mmc2.xlsx-Table_S1B-Unnamed_85

Genes (129): ADAMTS4, ANKRD1, APOBEC3C, ASF1B, ATP2C2, AURKA, B4GALT1, BIRC7, BORA, CARD11, CCN1, CD248, CECR2, CHEK2, CHTF18, CLDN7, COBL, COL4A6, COL9A3, CRIPTO, CST1, CTSH, CXCL1, CXCL12, CXCL3, CXCR2, DPYS, DSG2, E2F7, ECT2, EMP2, ESCO2, ETS1, F13A1, F2RL1, FAM20A, FANCD2, FBLN1, FGFBP1, FLNA, FLT3LG, FOLR1, FOXA2, FZD5, GATA6, GC, GCNT1, GDF3, GINS1, GNA14, GPC3, HASPIN, HEY2, HJURP, HLA-DMA, HLA-DPA1, HLA-DQA1, HLA-G, HMGA2, HSPA2, IFI30, IFITM2, IKBKE, IL15RA, IL6, INPP5D, IRAK3, IRF8, ITGA1, ITGAD, ITGAM, KANK2, KDR, KIF15, KIF20B, KLK7, KRT19, KRT8, LBP, LCK, LYN, MAD2L1, MAP7D3, MUC5B, NFE2L3, NLRP10, NLRP12, NUSAP1, OVOL2, PABPC1L, PDPN, PHLDB2, PIEZO1, PIK3R6, PLAC8, PLXND1, POLE2, PRKCQ, PRKD2, PROK2, PRSS8, PSMB8, PTAFR, PTBP1, PTPN6, RAB13, RAD51, REEP4, REST, RFWD3, SFRP1, SIX1, SLC7A2, SPAG5, SPIB, SUSD2, SYK, SYNE4, TBXT, TCF15, TESMIN, TLR2, TLR3, TMEM102, TOM1L1, TP73, VAMP5, YAP1, ZFP42
Column: mmc2.xlsx-Table_S1B-Unnamed_86

Genes (127): ACAP1, ADM2, AIF1L, ANKRD1, APLF, APOBEC3D, ARAP1, ARHGEF5, AURKA, B4GALT1, BCL2L12, BEST2, BRIP1, CCN2, CDCA2, CDCA5, CER1, CHEK2, CHTF18, CLDN7, CLEC4D, CLEC7A, CNMD, COL16A1, CR2, CRB3, CSPG4, CTCFL, CTSH, CTSV, CYTL1, DOCK2, DOCK8, DPEP1, DPP4, DSN1, DSP, E2F1, ECSCR, ECT2, EME1, EPAS1, EPCAM, ERCC6L, ESPL1, F11R, FANCI, FOSL1, GDF3, GINS2, GJA1, H2AZ1, HLA-DOA, HLA-DPB1, HLA-DQB1, HMGN5, HPN, HPSE, HSPG2, ICOSLG, IFITM3, IL15RA, IL18, IL23A, IL6, INPP5D, IRAK3, ITGA1, ITGAM, ITGAX, KANK2, KCP, KRT19, LIN28A, LYN, MAP7D3, MEI4, MICA, MMP25, MYL9, MYO18B, NEK8, NUSAP1, ORC6, PIEZO1, PLXND1, PPP2R1B, PRDM14, PROCR, PSMB8, PSMB9, PTAFR, PTBP1, RAB25, RCC2, RRAS, SFRP1, SFRP2, SHC1, SIT1, SIX4, SKA1, SLC17A9, SMC4, SMO, SOX17, SP110, SPN, STRA6, TBXT, TEK, TFPI2, TGFBR2, TLR3, TMEM37, TNFRSF1B, TNFSF15, TNNC2, TPX2, TRPV4, WNT16, WNT3A, YAP1, ZC3H12A, ZC3HAV1, ZFP57, ZIC2
Column: mmc2.xlsx-Table_S1B-Unnamed_87

Genes (129): ADAMTS1, AJUBA, BCL6B, BIRC7, C1orf210, CARD11, CAVIN3, CCN2, CD248, CD300A, CDCA2, CENPI, CLRN1, COL17A1, CR2, CSPG4, CTSV, CTSZ, CXCL1, CXCL6, CXCR2, CYBA, DES, DLGAP5, DOCK5, DPP4, E2F1, EGLN3, EPCAM, EPHA1, EVPL, FBLN1, FCGR2A, FGF4, FGFR4, GJA1, GLI1, GPSM3, GTSE1, HCK, HELLS, HLA-DPA1, HLA-DRB1, HPSE, ICOSLG, ID1, IDO1, IFITM2, IKBKE, IL17C, IL6, INHBE, INPP5D, IRAK3, IRF4, ITGAX, JAML, KANK2, KCNE3, KDR, KIF11, KIF14, KIF20B, KIF4A, KLF1, KLK13, LAD1, LBP, LCK, LCP1, LHCGR, LIF, LYN, MCM10, MCM8, MICA, MIS18BP1, MNS1, MYO18B, MYO5C, NHERF1, NLRP12, PLEKHG4B, PRKCH, PRKCQ, PSMB8, PSMB9, PTAFR, PTER, PTPN6, REEP4, REST, RREB1, SACK1G, SCN5A, SEMG1, SERPINB3, SFN, SFRP1, SHC1, SHMT1, SNAI1, SOX17, SPINT1, SSTR5, ST14, STXBP2, SYK, TBC1D10C, TBX6, TEAD4, TEK, TGFBR3, THOC6, TLR2, TNFAIP6, TNNC1, TOP2A, TP73, TPX2, TRIM14, TRIM25, TTK, TWIST2, UACA, UNG, VRTN, WNT3A, ZIC3
Column: mmc2.xlsx-Table_S1B-Unnamed_88

Genes (119): B4GALT1, BATF2, BCL2L12, BIRC7, CCN1, CCN2, CD248, CD2AP, CDCA5, CENPW, CHAF1A, CLEC4D, CLSPN, COBL, CSPG4, CTCFL, CTSH, CXCL3, CXCL5, DDX39B, DLX4, DMRTA1, DSN1, DSP, DTL, DYNAP, EPHB4, F2RL1, FES, FGF21, FGF4, FLT1, FREM2, FZD5, GAL, GATA6, GJA5, GRB7, GRTP1, HAUS4, HCLS1, HDAC1, HERC5, HLA-DPB1, HLA-DRA, ICOSLG, ID3, IL18, IL23A, INPP5D, IRF4, ITGA1, JAML, KIF4A, KIFC1, KLK7, LAMC1, LCK, LCP1, LIF, LITAF, LLGL2, LYN, MARVELD3, MICA, MTFR2, MYL12A, MYL9, NEIL3, NLRP12, NR6A1, OPTC, PGR, PLA2G3, PPP2R1B, PRKCH, PRM1, PRSS21, PSMB8, PSMB9, PTAFR, RARRES2, RCC2, RCSD1, RECQL4, RHBDF1, SCN5A, SDC4, SFRP2, SGO2, SH2D3A, SIX4, SLC26A8, SLC34A2, SLC52A1, SOX15, SPN, SYK, TBX3, TBX6, TBXA2R, TCF7, TEK, TESK2, TFAP2C, TGIF1, THOC6, TLR3, TMEM102, TNFRSF12A, TNFRSF1B, TNNT1, TP73, TTK, TUBA4A, UACA, USH1C, VASP, VAV1
Column: mmc2.xlsx-Table_S1B-Unnamed_89

Genes (127): ALX1, ANO1, APOBEC3B, APOL3, ASPM, AURKA, B4GALT1, BIRC7, BRIP1, CARD11, CCL26, CCN2, CDCA8, CENPN, CENPU, CLDN4, CNMD, COL18A1, CR2, CRIP3, CRIPTO, CTSH, CTSV, CXCL12, DNMT3B, DYNAP, E2F1, ECT2, EPCAM, ERBB2, ETS1, FBL, FCRL5, FGF19, FGF21, FGF4, FGFR4, FREM2, GAPDHS, GJA1, HCK, HEYL, HFE, HJURP, HLA-DQA1, HLA-DRB1, HLA-DRB5, HSH2D, HSPA2, HSPG2, ICAM1, ICOSLG, IDO1, IKBKE, IL17RC, IRF4, IRF6, ITGA1, ITGA2, ITGA5, ITGAX, JAML, KIF14, KNL1, KRT8, LCK, LDHA, LHCGR, LHX6, LLGL2, MEI4, MELK, NCAPD2, NDC80, NEXN, NLRX1, OIP5, ORC6, OVOL2, PABPC1L, PAPLN, PDPN, PLEKHG6, PLXND1, POLQ, PPP1R1B, PPP2R1B, PRIM2, PRKCQ, PROCR, PRRX2, PRSS8, PSMB9, PTAFR, PTPN6, REEP4, RRAS, RTKN2, S100A10, SFN, SFRP1, SIGIRR, SLC13A4, SLC38A4, SLC5A5, SPN, STEAP1, STIL, STXBP2, SYCP1, SYK, TACSTD2, TBX3, TCF15, TGFBR2, TLR2, TMC1, TNNT2, TRIM38, TYMS, UBE2C, USH1G, USP18, WNT3A, ZFP42, ZIC3, ZIC5
Column: mmc2.xlsx-Table_S1B-Unnamed_90

Genes (119): ADAMTS14, ANGPTL4, APOBEC3B, APOBEC3F, ARPC1B, ATP2C2, AURKA, BAIAP2L1, BCAM, BCL2L12, BIRC7, CAVIN3, CCN1, CCN2, CDCA5, CECR2, CER1, CRIPTO, CTCFL, CTHRC1, CTSH, CTSV, CTSZ, CXCL12, CYBA, CYP11A1, DNA2, DOCK8, DYNAP, E2F1, ECT2, ELMO3, ERBB3, F11R, F2RL1, FBN2, FGF19, FGF4, FGFR4, FLNA, FLT1, FOSL1, FOXD1, FZD5, GJA4, GJB2, GLIPR1L1, GPC3, GPSM3, HCK, HELLS, HEY2, HJURP, HLA-DPA1, HLA-DQB1, HLA-DRB5, HLA-G, HPSE, HSPA2, IKBKE, IL17C, IL17RC, IL6, ITGA2, ITGA5, KIF14, KLK6, KRT19, KRT8, LAMC2, LDHA, LYN, MELK, MRGPRF, NCAPG, NDC80, NUF2, PHLDB2, PIK3R6, PKP3, POLQ, POU5F1, PRDM14, PRKCH, PRKCQ, PTBP1, PTPN14, PTPN6, RCC2, RFWD3, RNF135, RREB1, SFN, SFRP2, SIPA1, SIX4, SLC16A1, SOX17, SYK, SYNE4, TBC1D10C, TBX22, TCF15, TEK, TERF1, TGFBR3, TGIF1, TLR2, TLR3, TNFAIP6, TNFSF15, TRIM54, TRPV4, TTK, USP18, USP44, WNT3A, ZFP57, ZIC2
Column: mmc2.xlsx-Table_S1B-Unnamed_91

Genes (126): AURKA, B4GALT1, BANK1, BCL2L12, BIRC7, CCN2, CD300A, CECR2, CENPN, CEP55, CHST4, CLEC7A, COL18A1, CRIPTO, CXCL1, CXCL5, CXCR2, CYP11A1, DNA2, DYNAP, ECT2, EGLN3, EME1, EMP2, ENO3, ERBB2, ERG, ERN2, ESPL1, F11R, F2RL1, FANCD2, FBLN1, FBXO43, FEN1, FGF21, FGFR4, FLT1, FLT3LG, FOSL1, GJA5, GJB2, GJB3, GLI1, GMNN, HAUS8, HCLS1, HDAC1, HFE, HLA-DPB1, HLA-G, HMGA2, HSH2D, IKBKE, IL23A, IL2RB, IRAK3, ITGA5, ITGAM, ITIH5, IZUMO1, JPH2, KANK2, KDR, KIF20A, KIF2C, KLK7, KRT18, LBP, LCK, LDLRAP1, LLGL2, LY75, MCM10, MCM8, MGME1, MICA, MND1, MYOCD, NHERF1, NIBAN1, P2RX2, PAQR5, PLA2G2A, PLXND1, PRG2, PRKCH, PRKCQ, PRPH2, PRRX2, PTAFR, PTBP1, PTGS1, PTPN6, RAB13, RARG, RCC2, REST, S100A10, SEMG1, SERPINB1, SIX1, SNAI1, SOX15, SOX17, SPIB, SYCP1, SYK, TBXT, TCF7L1, TEAD4, TESMIN, TGFBR2, TK1, TLR3, TMEM102, TNFRSF1B, TNFSF15, TRIM15, TUBA4A, UCMA, WDR62, WEE1, YAP1, ZIC3, ZMYND15
Column: mmc2.xlsx-Table_S1B-Unnamed_92

Genes (120): ADM2, ANKRD1, ARAP1, ARAP3, ARHGAP11A, ARID3A, ARPC1B, BANK1, BARX1, CCL26, CCN1, CCN2, CDC50B, CDCA7L, CDT1, CHRNA9, CIDEB, CLEC6A, CLEC7A, COBL, CRYGD, CSPG4, CTHRC1, CTSH, CTSZ, CXCL3, DAZL, DPEP1, DSN1, E2F8, ECT2, EFNA4, EMX1, EPHA1, ERBB2, ESPL1, FAM20A, FCGR2A, FES, FGF19, FGF21, FGFBP1, FLT1, FOXA2, GJA1, GLI1, GPC3, GPX2, HCK, HFE, HHEX, HLA-DQA1, HLA-DRA, HLA-DRB1, HMGA2, HMGN5, HPSE, IL23A, IL4R, IRF4, ITGA5, ITGAM, ITGAX, IZUMO1, KCNE3, KIF14, KIF20A, LCK, LCN2, LCP1, LIF, LOXL2, LTBR, LYN, MCM10, MELK, NANOG, NCAPG, NR6A1, NRK, PDPN, PIF1, PKP3, PLAG1, PLEK2, PLXND1, PRG2, PRKCQ, PRSS8, PSMB8, PTK6, RAD51, RCC2, SACK1D, SEMG1, SERPINB3, SFN, SFRP1, SKA3, SOX17, SPAG5, SPN, TAF4B, TBXA2R, TEAD3, TEK, TLR3, TMBIM1, TOP2A, TP73, TPM2, TRIM6, TRPV4, TWIST2, TYMS, USP44, WDR62, WEE1, WNT3A, ZC3H12A
Column: mmc2.xlsx-Table_S1B-Unnamed_93

Genes (118): AASS, ACAA2, APLF, APOBEC3G, AURKA, B4GALT1, BANK1, BCL2L12, CCL28, CCN2, CD2AP, CECR2, CENPH, CRIP3, CRIPTO, CTSH, CTSV, CXCL12, CYBA, DAZL, DDX60, DOCK2, DPEP3, DPP4, ECSCR, ERBB2, ERBB3, ESPN, ETS1, F11, FANCD2, FANCI, FES, FLNA, FOXA2, FOXM1, FREM2, FZD5, GATA6, GJA1, GJA4, GPSM3, GRB7, HCLS1, HFE, HHEX, HLA-DMA, HLA-DQA1, HLA-DQB1, HLA-DRB1, HMGA2, HSH2D, HSPA1A, HSPA2, HVCN1, IL17C, IL6, IRAK3, ITGAX, ITPR2, KCP, KDR, KIF14, KIF2C, KLK6, LBP, LDLRAP1, LGR6, LOXL2, LPO, LTBR, LYN, MCM8, MEI4, MMP25, MYH14, NCAPG2, NEXN, NLRP12, OPTC, PCSK9, PDPN, PHLDB2, PLAU, PRKCH, PRKCQ, PROCR, PRSS21, PSMB9, PTAFR, RARG, RCC2, RFWD3, RLN2, RRM2, SFRP1, SFRP2, SGO2, SLC52A1, SMAD6, SMO, SYCP1, TAGLN, TBC1D8B, TCF7L1, TEK, TFAP2C, TGFBI, TGFBR2, TIE1, TJP2, TMEM102, TNFRSF1B, TNFSF15, TOM1L1, TP73, TWIST2, ZIC5
Column: mmc2.xlsx-Table_S1B-Unnamed_94

Genes (116): ADAMTS20, AJUBA, ANGPTL4, ARHGEF39, AURKA, CD2AP, CDCA3, CDT1, CECR2, CHRNA9, CLRN1, CRIPTO, CYBA, DDX39B, DENND2D, DNMT3B, DOCK2, DPP4, E2F1, ELL3, EMP2, EPHA1, ESPL1, ETS1, EZR, F11R, FBXO43, FERMT1, FGF21, FGFBP1, FLNA, FOXA2, FOXA3, GINS1, GINS4, GJA1, GJA5, GLI1, GRHL2, HASPIN, HELLS, HEYL, HFE, HLA-DMA, HLA-DOA, HLA-DQB1, HLA-DRA, HLA-DRB5, HMGA2, HPSE, IFITM2, IKZF3, IL15RA, INHBE, IQGAP3, ITGA2, ITPR2, ITPR3, KNTC1, LCK, LHX8, LTBR, LYN, MAD2L1, MAP7D3, MEI4, MYO18B, NANOG, NCAPG, NDC80, NID2, NLRP12, PAQR5, PCLAF, PCSK9, PLAU, PRKCQ, PRM1, PRRX2, PRSS8, PTAFR, PTPN6, PYY, RARRES2, RRAS, SBK3, SDC4, SFRP2, SIX4, SLC38A4, SMC4, SNAI1, SPATA31C2, SYCP1, SYK, TAF4B, TEAD4, TEK, TGFBR2, TGFBR3, TGIF1, TLR2, TMEM102, TNFRSF12A, TNFRSF1B, TNFSF15, TPX2, TRIM14, TRIM6, TRPV4, TWIST2, UGT3A1, VAV1, WEE1, WNT3A, YAP1
Column: mmc2.xlsx-Table_S1B-Unnamed_95

Genes (111): ABRAXAS1, ANGPTL4, ASF1B, ATP2C2, B4GALT1, BORA, CD300A, CDCA2, CENPU, CHRNA9, CNN2, COL18A1, CTSH, CXCL12, DDX39B, DOCK2, DPEP1, DPEP3, DPP4, DSC2, DSP, EGLN3, EMP2, EPHA1, EPHB4, ESPL1, ETS1, FANCA, FCGR2A, FCRL5, FGFR4, FLNA, FOLR1, FOXM1, GATA6, GJB2, GPC3, GRB7, GRHL2, HCK, HES3, HFE, HHEX, HLA-DPA1, HLA-DQB1, HLA-DRB1, HLA-DRB5, HLA-G, HSPA1A, ICAM1, IL18, IL23A, IRF8, ITGA5, ITPR3, JPH2, KDR, KIF14, KIF15, KIF18B, KIF2C, KNTC1, LHX6, LPO, LYN, MICA, MRGPRF, NDC80, NLRP12, NLRP2, NLRX1, PCSK9, PIEZO1, PIM2, PLAUR, PLXND1, PRR11, PSMB8, PSMB9, PTAFR, PTBP1, PTGS1, RAPSN, RBBP8NL, RREB1, RSPO1, RTKN, RTKN2, SACK1D, SHC1, SLC26A8, SLC7A8, SOX15, SOX17, SSH3, STRA6, TBC1D10C, TBXT, TEAD4, TEK, TFAP2C, TGFBR3, TLR2, TLR3, TRPV4, TTK, TUBA1C, TYMS, VASP, XIRP2, ZFP42
Column: mmc2.xlsx-Table_S1B-Unnamed_96

Genes (114): AIF1L, ARAP3, BIRC7, CBX2, CCL26, CD300A, CDT1, CENPU, CHTF18, CLEC7A, CLSPN, COL18A1, CRIPTO, CTSH, CTSV, CXCL6, CYP11A1, DPEP1, DPP4, DSC2, DSC3, E2F1, EAF2, ECSCR, ECT2, EGLN3, EMP2, EPAS1, EPB41L2, EPHB4, ERBB2, ERBB3, F11R, F2RL1, FANCD2, FEN1, FLT1, FOLR1, GC, GJA1, GLI1, GPC3, GPX2, HCLS1, HLA-DMA, HLA-DPB1, HLA-DRB1, HLA-DRB5, HLA-G, HMGN5, HMSD, HPN, IDO1, IL23A, INHBE, IRAK3, ITGB4, KDF1, KIF11, KIF14, KIF15, KIF4A, KLHL4, KLK5, KLK7, LEFTY2, MIS18BP1, NCAPD2, NSUN7, NUSAP1, OCLN, PIF1, PIK3R6, PIM2, PMAIP1, POLR3G, PRODH, PRPH2, PSMB8, PSMB9, PTBP1, PTPN6, RAB13, RCC2, REST, RREB1, RYR1, SALL4, SERPINB3, SFN, SFRP2, SH2D3A, SIPA1, SLC34A2, SPAG5, STRA6, SYCP1, TAF4B, TEX15, TFAP2C, TGFBR2, TGIF1, TLR2, TNFAIP6, TNFSF15, TRIM14, UBE2C, UPK1B, VASP, VAV1, VIL1, WIF1, WNT3A, ZFP36
Column: mmc2.xlsx-Table_S1B-Unnamed_97

Genes (112): ABI3, AJUBA, ANO1, ARAP1, B4GALT1, BCL2L12, CALR3, CCL26, CCN1, CDCA5, CENPW, CLEC1A, CLEC7A, CLRN1, CTSV, CXCL12, CXCL5, CYBA, DIAPH2, DMRTA1, DNMT3B, DOCK5, DSC3, DSG2, ECT2, EFNA4, EGLN3, ELMO3, EPAS1, EPHA1, ERBB3, ETS1, EZR, F11R, FGF21, FLT3LG, FZD5, GATA6, GINS4, GLI1, GRHL2, HAUS4, HCK, HEY2, HLA-DOA, HLA-DQA1, HLA-DRB1, HLA-DRB5, HLA-F, HMGA2, ICAM2, ID1, IL17RC, IL4R, INHBE, INPP5D, JAML, KIF14, KIF15, KIF2C, KIFC1, KLKB1, KRT17, LIN28A, MEDAG, MEI4, MIS18BP1, MLPH, MYL12A, MYO18B, NIBAN1, NLRP10, NR6A1, PAQR5, PCSK9, PIF1, PIK3R5, POLR3G, PRKD2, PRSS21, PSMB8, PSMB9, PTAFR, PTGS1, RAB20, RARG, RNF144B, SERPINB4, SHC1, SMAD6, SOX17, SPATA31C2, STIL, SYK, TBX3, TEK, TERF1, TEX15, TGFBR2, TGFBR3, TIE1, TJP3, TLR3, TNFRSF12A, TRIM6, UBE2C, USH1C, USP18, VIL1, WNT3A, ZBTB7B, ZFP42
Column: mmc2.xlsx-Table_S1B-Unnamed_98

Genes (114): ABRAXAS1, ADAMTS1, ARHGEF39, BARX1, BIRC7, BORA, CATSPER4, CCN1, CDCA8, CENPW, CHEK2, CHMP4C, CLEC7A, CXCL1, CYP11A1, DAZL, DNMT3B, DPEP1, DSG2, DSP, E2F1, E2F8, EPHA1, ERG, F11, F2RL1, FAM111A, FGF19, FGF21, FLNA, FOXA2, FOXD1, GABRP, GJA1, HCLS1, HDAC1, HEY2, HFE, HJURP, HLA-DPA1, HLA-DQA1, HLA-DQB1, HLA-DRB5, HLA-G, HMGA1, HMGN5, HSPA1A, ICAM1, ICAM3, IL4R, IL6, INHBE, IRF4, IZUMO1, JAML, KIF11, KIF2C, KLK10, KLK7, KLKB1, LGR6, LIF, LIN28A, MAD2L1, NCAPD2, PABPC1L, PDPN, PIM2, PLK4, PLS3, PREX2, PRODH, PROK2, PSMB9, PZP, RAPSN, RARG, RARRES2, RCSD1, RLN2, RNF212, S100A10, S100A11, SACK1D, SALL4, SFRP1, SIX1, SIX4, SOX17, SPAG5, SSTR5, STIL, SYCP1, TBC1D1, TBC1D10C, TBXA2R, TBXT, TCIRG1, TEAD3, TEAD4, TEX15, TGFBR3, TGIF1, TLR3, TNFRSF12A, TNNC1, TNNC2, TRIP6, TROAP, VILL, WNT3A, YAP1, ZC3H12A, ZIC2
Column: mmc2.xlsx-Table_S1B-Unnamed_99

Genes (110): ADAMTS16, AJUBA, ARPC1B, AURKA, B3GNT3, BCL6B, CAVIN3, CCL26, CCL28, CD300A, CENPI, CHST4, CLEC4D, CXCL3, DIAPH2, DSP, DTL, DYNAP, E2F8, EGLN3, EPHA1, EPHB4, ERCC6L, ETS1, EZR, F13A1, FA2H, FANCB, FBLN1, FLNA, FOXA3, GAL, GAPDHS, GFAP, GINS4, GJA5, GMNN, HDAC1, HES3, HLA-DMA, HLA-DPB1, HLA-DQB1, HLA-G, HMGA1, HMGA2, ICOSLG, ID1, IL6, IQGAP3, ITGAD, KDF1, KIF11, KIF14, KIFC1, KLF1, LCP1, LRIG3, MCM10, NIBAN1, NLRP12, NLRX1, NUSAP1, PLAC8, PRDM14, PROK2, PSMB8, PTAFR, PTK6, PTPN6, RAPSN, RARG, RNF144B, S100A10, SACK1G, SFRP1, SFRP2, SIX1, SLC7A2, SMARCD2, SSH3, STRA6, TBX3, TBXA2R, TBXT, TCIRG1, TEK, TERF1, TEX15, TFAP2C, TGIF1, TIE1, TJP3, TLR2, TNFAIP2, TNFSF15, TNS4, TOP2A, TP73, TREX2, TRIM6, TROAP, UACA, UBE2C, USP18, VAMP5, VIL1, WNT16, ZC3HAV1, ZFP36, ZIC3
Column: mmc2.xlsx-Table_S1B-Unnamed_100

Genes (110): ABRAXAS1, ANKRD1, AP1M2, ARID3A, ASF1B, CCL28, CD177, CEP55, CLDN7, CLEC4D, CLEC7A, CNMD, COL14A1, COL1A1, CXCL1, CXCL6, DEPDC1B, DIAPH2, DIAPH3, DOCK2, DSP, E2F8, ECT2, EPHB4, ERBB2, EZR, F2RL1, FBLN1, FLT1, FOXA3, GAL, GINS4, GIP, GJA1, GLI1, GRB7, HCLS1, HEY2, HEYL, HHEX, HK2, HLA-DMA, HLA-DPA1, HLA-DQA1, HLA-DRA, HLA-G, HMGN5, HSPA1A, ICAM1, IL18, INHBE, IRF8, ITGAM, KCP, KIAA1217, KIF14, KIFC1, LHX8, LIF, LRIG3, LXN, MAD2L1, MCM8, MELK, MYO18B, NCAPH, PCLAF, PCSK9, PERP, PIK3R6, PRPH2, PSMB8, PSMB9, PTPN14, PYGM, RAB13, RARG, REEP4, REST, RNF212, RRAS, RRM2, RYR1, SCN5A, SERPINB3, SHC1, SLC26A8, SOX15, SPATA31C1, STIL, TAF4B, TBXA2R, TERF1, TGFBR2, TIE1, TK1, TNFAIP6, TNFRSF12A, TNFRSF1B, TNNC1, TNNT2, TOM1L1, TP73, TRIM14, TRIM15, TRPV4, UACA, USH1C, XIRP2, ZIC5
Column: mmc2.xlsx-Table_S1B-Unnamed_101

Genes (113): AJUBA, ANKRD1, APOBEC3G, CALR3, CAVIN3, CCL26, CD177, CENPI, CLSPN, CNMD, CXCL12, CXCL3, CYTH4, DLGAP5, DNA2, DNMT3B, DOCK8, DSN1, DYNAP, E2F1, E2F8, EBI3, EGLN3, ERBB3, ERG, ERN2, FANCD2, FBLN1, FBN2, FEN1, FGF19, FGF21, FLT3LG, FOXA2, GAL, GATA6, GJA5, GJB2, GRB7, HELLS, HEY2, HEYL, HHEX, HLA-DPA1, HLA-DPB1, HLA-DQB1, HLA-DRB1, HPN, HSPA2, ICAM1, IDO1, IL22RA1, IL6, ITGAX, KANK2, KIF14, KIF20A, KLF1, KNL1, KRT8, LGR6, LLGL2, LPAR3, MYOCD, NCAPH, NLRP12, NLRP2, PPP1R13L, PRKD2, PROK2, PRPH2, PSMB9, PTAFR, PTK6, PTPN6, RAB20, RAD51, RAPSN, RARG, RFWD3, RREB1, RYR1, S100A4, SALL4, SERPINB4, SIX1, SLC26A8, SLC34A2, SMO, SOX17, SPATA31C2, SPINK1, SPN, TBXA2R, TEK, TEX15, TGFBR3, TK1, TNNT1, TOP2A, TRIM25, TRIM38, TWIST2, UACA, VAV1, VCL, VRK2, VSTM1, WNT3A, ZBTB7B, ZFP36, ZNF296, ZWINT
Column: mmc2.xlsx-Table_S1B-Unnamed_102

Genes (106): AJUBA, ALX1, ANGPTL4, ANKRD1, ARAP1, ARPC1B, ATP2C2, B4GALT1, BAIAP2L1, BIRC7, CARD11, CD2AP, CD300A, CENPN, CEP55, CLDN23, CLEC1A, COL18A1, COL9A1, CRIPTO, CXCL12, CXCR2, DOCK8, E2F1, EBI3, ECSCR, ECT2, EHD4, EMP2, F11R, F2RL1, FGFBP1, FGFR4, FOXA2, FZD5, GAL, GFAP, GUCA1A, HHEX, HLA-DPB1, HLA-DQA1, HLA-DRA, HLA-DRB5, HMGA1, HMGA2, HSPA2, HSPG2, ICAM1, ID1, IDO1, IL23A, IL4R, IRF4, IRF8, KCNE3, KIAA1217, KIF20B, KLKB1, KRT19, LLGL2, MNS1, MYL9, MYOCD, NCAPD2, PLEKHG6, PRRX2, PSMB8, PTAFR, PTGS1, PUS1, RAB13, RAD51, RARG, REST, SCN4A, SLC7A8, SMO, SOX17, SPAG5, SPINK2, SPN, SSTR5, SUSD2, TBC1D10C, TBX3, TEK, TERF1, TFPI2, TGIF2, TP73, TRDN, TRIM14, TRIM6, TRIP6, TRPV4, TUBA4A, USP44, VCL, VIL1, VWF, WDR62, YAP1, ZBTB7B, ZC3H12A, ZC3HAV1, ZWINT
Column: mmc2.xlsx-Table_S1B-Unnamed_103

Genes (106): ABRAXAS1, ARAP3, ARHGEF16, ARHGEF5, BAIAP2L1, CCL26, CD300A, CHEK2, CLDN23, CNMD, COL17A1, DIAPH2, DPEP1, DSG2, DYNAP, EBI3, ECT2, ELF3, ELL3, EPHA1, ESCO2, ESPN, EZR, FANCA, FCGR2A, FGF19, FOXA2, FOXA3, FOXM1, GC, GINS2, GJA1, HES3, HEY2, HEYL, HLA-DMA, HLA-DQA1, HLA-DQB1, HLA-DRA, HLA-DRB1, HLA-DRB5, HLA-G, HMGA1, HMGA2, HSD11B2, ICAM1, ID1, ID3, IL18, IL6, INPP5D, IRF8, ITGA2, ITGB4, JAML, KIF14, KLF1, LCK, LEFTY2, LGR6, LIN28A, MYH14, NANOG, NCAPH, NDC80, PCSK9, PIF1, POLR3G, PRKCH, PSMB9, PTGS1, PTK6, PTPN6, RAD51, RCC2, REST, RFWD3, S100A10, SCN5A, SEMG1, SERPINB3, SFRP1, SKA3, SLC17A9, SMO, SNAI1, SOX15, SYK, TACSTD2, TBX6, TCIRG1, TEK, TERT, TEX15, TEX19, TFPI2, TGFBR2, TLR2, TNNT2, TRPV4, UACA, UNG, VASP, WNT16, WNT3A, ZFP36
Column: mmc2.xlsx-Table_S1B-Unnamed_104

Genes (111): ADAMTS20, ADM2, AJUBA, ALX1, ASF1B, AURKA, B3GNT3, BIRC7, CCL28, CCN1, CCN2, CD300A, CENPK, CHP2, CHST4, CLEC7A, CNMD, CXCL1, CXCR2, DNMT3B, DOCK2, DOCK8, E2F1, EBI3, ECT2, ELF3, EMP2, EPAS1, EPHA1, EPHB4, ESPN, FAM111A, FES, FGF21, FLT1, FOXM1, FOXO1, GAL, GJA3, GLI1, GPC4, HASPIN, HHEX, HLA-DOA, HLA-DQA1, HLA-DQB1, HLA-DRA, HLA-DRB1, HLA-DRB5, HLA-G, ICAM1, IDO1, IL2RB, INHBE, IRF4, ITGA5, IZUMO1, KIF20A, LCK, LCP1, LIN28A, LYN, MAD2L1, MARVELD3, MELK, MICA, NDC80, NR6A1, NUF2, PAPLN, PHLDB2, PIK3R6, PODXL, PPP1R1B, PRDM14, PROK2, PTK6, PTPN6, REST, RLN2, S100A10, SACK1H, SCNN1B, SFRP2, SKA1, SLC39A1, SMARCD2, SMC4, SOX17, SPATA31C1, SPN, SYK, SYNE4, TGFBI, TGFBR2, TGFBR3, TIE1, TK1, TLR3, TNFRSF12A, TNFSF15, TOM1L1, TPX2, UGT3A1, UNG, VASP, VAV1, VCL, WNT3A, ZC3HAV1, ZWINT
Column: mmc2.xlsx-Table_S1B-Unnamed_105

Genes (106): ABI3, ADAMTS20, ANGPTL4, APOBEC3C, ARHGEF39, B4GALT1, BANK1, BCL2L12, BCL6B, BIRC7, CALR3, CCN1, CD2AP, CD300A, CDCA5, CENPI, CHEK2, CHMP4C, CHST4, CLEC7A, CRIPTO, CXCL3, DBF4, DOCK5, DPP4, DPYS, DTL, DYNAP, E2F1, EBI3, ERBB2, ERG, ETS1, EZR, F11R, F2RL1, FA2H, FANCI, FEN1, FES, FGF4, FGFBP1, FLT1, FOXA2, FZD5, GAL, GAPDHS, GATA6, GJA4, HCLS1, HLA-DQA1, HLA-DRA, HLA-DRB1, HLA-F, HLA-G, HSPA1A, HSPG2, ICAM1, ICAM2, IL18, IL4R, INPP5D, IRF4, IRF6, KDR, KIF14, KLF1, KLK8, LCK, LLGL2, LYN, MARVELD2, MICA, MYOCD, PERP, PHLDB2, PIK3R5, PLK4, PRKCQ, PTPN6, RCC2, REST, RSPO1, SCNN1A, SCNN1G, SFRP1, SH2D3A, SIT1, SIX1, SMC4, SMO, SOX17, SYK, TESK2, TGFBR2, TGFBR3, TK1, TLR3, TOP2A, TRPV4, UNG, VCL, WNT3A, ZBTB7B, ZNF280A, ZNF296
Column: mmc2.xlsx-Table_S1B-Unnamed_106

Genes (105): ACTL8, ADM2, AGBL2, ANGPTL4, APOBEC3C, ARID3A, ASF1B, AURKA, BRIP1, CARD11, CENPN, CHMP4C, CLDN19, CTSH, CXCL6, E2F1, EBI3, ECT2, EMX1, ERBB2, ERG, FANCI, FBLN1, FES, FGF19, FGFR4, FLNA, FOXA2, GAL, GATA6, GC, GINS2, GJA5, GPC4, HASPIN, HDAC1, HELLS, HLA-DQB1, HLA-DRA, HLA-DRB1, HLA-DRB5, HLA-G, HMGA1, HSPA2, ICAM3, IDO1, IL23A, IL6, IRAK3, IRF6, ITGA2, KDR, KIF2C, LCP1, LIN28A, MAD2L1, MAP7D3, MARVELD3, MELK, MYOCD, NANOG, NRK, PCSK9, PHF11, PIK3R6, PLK4, POU5F1, PTPN6, PYGM, PZP, RAD51, REST, RRAS, RYR1, SALL4, SCNN1B, SDC4, SFN, SFRP2, SHC1, SKA1, SLC26A6, SPINT1, STXBP2, SYNE4, TACSTD2, TBXA2R, TEK, TGFBR2, TGFBR3, TGIF1, TLR2, TLR3, TNFAIP6, TPM2, TRIM25, TRPV4, TWIST2, VASP, VAV1, VIL1, VWF, WNT3A, XRCC2, ZC3H12A
Column: mmc2.xlsx-Table_S1B-Unnamed_107

Genes (104): ANGPTL4, ARAP3, BCL2L12, BORA, CCL28, CD2AP, CENPI, CENPK, CIDEB, CLDN19, CLDN3, COL18A1, CRIP3, CTSV, CXCL12, CXCL6, CXCR2, DDX60, DEPDC1, DOCK2, E2F8, ECT2, ELL3, EME1, EMP2, ERBB2, ERBB3, ERG, ETS1, FCGR2A, FGF19, FGF21, FGFBP1, FLNA, FOXA2, FOXA3, FZD5, GAL, GINS4, GIP, GJB2, GRHL2, GTSE1, H2AZ1, HEYL, HLA-DRB1, HLA-DRB5, HLA-F, HLA-G, HSPG2, ICAM1, ICAM4, IDO1, IL15RA, IL18, IL4R, IL6, ITGA1, ITGA2, ITGAM, KIF2C, LCK, LHCGR, LRMDA, MAP7D3, NCAPG2, NR6A1, PHLDB2, PIM2, PLXND1, RAB13, RARG, SCN4A, SCNN1B, SCNN1G, SEMG1, SETSIP, SFN, SFRP1, SLC26A6, SLC39A1, SMARCD2, SOX15, SYK, TACC3, TBXA2R, TEK, TERF1, TEX19, TGFBI, TGFBR3, TMPRSS2, TNFRSF1B, TNFSF15, TOP2A, TRIM15, TRIM6, TRPV4, TUBD1, TULP1, UACA, USH1C, WEE1, ZIC2
Column: mmc2.xlsx-Table_S1B-Unnamed_108

Genes (102): ACAA2, ANGPTL4, ANKRD1, APLF, C1orf210, CATSPER4, CCN1, CHAF1A, CLEC6A, CLEC7A, COL14A1, COL18A1, CXCR2, CYBA, DOCK2, DSP, ECT2, EMP2, EPB41L2, ERBB3, ETS1, F2RL1, FGFR4, FLNA, FOLR1, FOXA2, FOXO1, FZD5, GATA5, GATA6, GCNT1, GINS1, GJB2, GJB3, GPHA2, GPX2, HCK, HCLS1, HELLS, HLA-DRB5, HLA-G, HTATIP2, HTR7, IL18, IL6, INPP5D, IRAK3, ITPR2, KCNE3, KDR, KIF14, LIF, LXN, LYN, MCOLN3, MICA, MPZL2, NANOG, NUSAP1, OIP5, PIK3R6, PIM2, PLEKHG4B, PRDM14, PROK2, PTPN6, PUS1, RAB13, RAB17, RAD51, RAD51AP1, RARRES2, RCC2, RLN2, RNF135, RRAS, RREB1, SACK1H, SCN5A, SDC4, SERPINB1, SERPINB3, SFRP2, SIPA1, SPATA31C1, SPATA31E1, SPN, SSTR5, TBX3, TGFBI, TGFBR2, TIE1, TNFAIP6, TNFRSF12A, TNFSF15, TRIM25, TRIM38, TUBA4A, VASP, VAV1, XRCC2, ZIC3
Column: mmc2.xlsx-Table_S1B-Unnamed_109

Genes (101): AJUBA, ALX1, APOBEC3G, ARAP3, AURKA, BANK1, BORA, CCL26, CCN1, CD2AP, CDCA2, CDCA5, CDCA8, CHAF1A, CLEC7A, CMTM7, CXCL12, DDX39B, DIAPH3, DPEP1, DPP4, DSG2, EMP2, EPHA1, ERBB2, ETS1, EVPL, F2RL1, FAM111A, FBN2, FGF21, FLNA, FOLR1, FOXA2, FOXD1, GAL, GATA6, GDF3, GINS2, GJB7, GLI1, GPC4, HELB, HELLS, HERC5, HEY2, HLA-F, HMGN5, HNF4G, ICAM1, IL15RA, IL18, IL2RB, IL6, IRF4, IRF8, ITGA2, ITGAM, ITPR3, KDF1, KNL1, LBP, LYN, MIS18BP1, MPZL2, MUC5B, NLRP2, PCSK9, PIM2, PLAC8, PROCR, RAB20, RARG, RARRES2, RCC2, REST, RREB1, RSPO1, SCNN1B, SDC4, SIX4, SMO, STIL, TACC3, TACSTD2, TBXA2R, TEK, TGFBR3, TMEM233, TNFSF15, TRPV4, TTK, TYMS, VAV1, VCL, XRCC2, ZC3HAV1, ZFP57, ZIC2, ZIC5, ZNF296
Column: mmc2.xlsx-Table_S1B-Unnamed_110

Genes (102): APLF, APOBEC3F, ARAP1, AURKA, BIRC7, CCL28, CCN1, CENPW, CHTF18, COL18A1, DNMT3B, DPP4, DSG2, E2F1, E2F8, EMP2, EPCAM, EPHA1, EPHB4, ERBB2, ERBB3, ERN2, ETS1, F2RL1, FLT1, FOSL1, FZD5, GIP, GPX2, GRB7, GRHL2, GRTP1, H2AZ1, HAUS8, HCK, HEYL, HHEX, HMMR, HPSE, HSPA1A, HSPA2, HTATIP2, ICOSLG, IL17RC, IL4R, IL6, INPP5D, ITGA5, ITGAM, KIF14, KIF20B, KIFC1, KLKB1, KRT8, LYN, NLRX1, NRK, NUSAP1, OIP5, OSCAR, PCSK9, PIK3R6, PLAC8, PPP1R13L, PREX2, PRRX2, RAB25, RAD51, RARRES2, RHBDF2, RREB1, RSPO1, SCNN1A, SCNN1G, SDC4, SHC1, SHMT1, SLC26A8, SMARCD2, SMC4, SNAI1, SOX15, SPAG5, STEAP1, TACSTD2, TIE1, TNFAIP2, TNFRSF12A, TRDN, TRIM25, TRIM6, TRIP6, TUBD1, TYMS, UBE2C, USH1C, VCL, VIL1, WNT16, ZFP36, ZIC5, ZWINT
Column: mmc2.xlsx-Table_S1B-Unnamed_111

Genes (102): ANKRD1, ARAP3, ARHGEF39, ARPC1B, BAIAP2L1, CCL26, CCN1, CD300A, CENPN, CENPU, CHMP4C, CLSPN, COL14A1, CRYGD, CXCL12, CXCR2, DPEP1, DYNAP, EMX1, ENO3, EPCAM, EPHB4, ERBB2, ERBB3, ETS1, EZR, F2RL1, FGF4, FGFR4, FLNA, FLT3LG, FOXA2, FREM1, FZD5, GFAP, GJB2, HHEX, HLA-DMA, HLA-G, HMGA2, HPN, HSPA2, IL23A, IL6, INHBE, INPP5D, IRF4, KDR, KIF4A, KLKB1, KNL1, KRT17, LBP, LHX4, LIF, LPAR3, MNS1, MUC5B, NANOG, NCAPG, P2RX2, PDPN, PHLDB2, PIK3R6, PLAC8, PLEKHG6, PRSS21, PTPN6, PYGL, RAD51, REST, RFWD3, RREB1, RSPO1, SCNN1B, SH2D4A, SHC1, SLC26A6, SLC52A1, SMC4, SOX15, ST14, TEAD4, TEK, TERF1, TEX19, TIE1, TLR2, TNFRSF12A, TNNC1, TRABD2A, TRDN, TRPV4, TTK, UACA, UGT3A2, UNG, VIL1, VRK2, WNT3A, YAP1, ZIC5
Column: mmc2.xlsx-Table_S1B-Unnamed_112

Genes (100): ADAMTS20, AJUBA, ANO1, ARHGEF39, ASF1B, B4GALT1, CCL28, CDC42BPG, CENPK, CEP55, CHP2, CLEC7A, CST6, CXCL1, CXCR2, DPEP1, E2F1, EBI3, EGLN3, ELF3, ELL3, EMP2, EPAS1, EPHA1, ERBB2, ERBB3, F2RL1, FCGR2A, FGFR4, FLT1, FOSL1, FOXO1, FZD5, GAL, GINS2, GJA1, GRHL2, HAUS4, HAUS8, HEY2, HHEX, HLA-DOA, HSD11B2, HSPA1A, HSPA2, ICAM1, IL17RC, IL18, IL4R, IRF4, IRF6, ITGA1, KDR, KIF18B, KIF20A, KRT19, KRT8, LEFTY2, LIF, LTBR, LYN, MCM10, MYL12A, MYOCD, NIBAN1, NLRX1, PKP3, PLAC8, PLBD1, POLQ, PROK2, PTAFR, RAB25, RARRES2, RCSD1, RRM2, S100A4, SCNN1G, SDC4, SMAD6, SPINT1, STIL, SYCP1, TBC1D1, TBXT, TLR2, TLR3, TNFRSF12A, TNFSF15, TPX2, TRIM15, USH1C, VAV1, VWF, WEE1, WNT3A, YAP1, ZC3H12A, ZFP36, ZWINT
Column: mmc2.xlsx-Table_S1B-Unnamed_113

Genes (100): ADAMTS16, ADAMTS20, AP1M2, CCL26, CDCA5, CENPI, CHRNA9, CHST4, CLEC6A, CLSPN, CXCL12, CXCL3, CXCL6, DEPDC1B, DOCK5, DPPA3, E2F1, ECT2, EFS, EPAS1, EPHA1, ERBB2, ERBB3, ETS1, EZR, F2RL1, FBN2, FGF4, FGFR4, FLNA, FLT1, FOSL1, GATA6, GINS2, GJA1, GJA5, GLIPR1L1, HELB, HEYL, HLA-DQA1, HSPA2, HSPG2, ICAM1, ICAM2, IDO1, IL15RA, IL4R, IL6, INHBE, IRF8, ITGA2, ITGAX, JAML, KDR, KIF20A, KIF4A, KLK8, KRT19, KRT8, LBP, LHCGR, LHX6, LIF, LIN28A, LY75, MYH14, MYL9, NCAPD2, PCSK9, PDPN, PLAAT3, POLR3G, PRKCH, RAB37, RARG, RARRES2, RRM2, RTKN2, SFRP1, SIX1, SKA1, SMAD6, SPATA31E1, TBXA2R, TBXT, TEAD4, TGFBR2, TGIF2, TNFAIP2, TNFAIP6, TNFRSF12A, TNS4, TRIM6, VASP, VCL, VWF, WEE1, WNT3A, XRCC2, YAP1
Column: mmc2.xlsx-Table_S1B-Unnamed_114

Genes (96): ACAA2, ARPC1B, AURKA, C1RL, CBX2, CCN2, CEP152, CGNL1, CXCL1, CXCL5, CXCR2, CYTH4, DIAPH2, DPEP1, DSN1, E2F8, EFS, EHD4, EMILIN2, ERBB2, EZR, FANCI, FBLN1, FBXO43, FCGR2A, FGF4, FOLR1, FOXD1, GJA5, GJB3, GLI1, GMNN, GRHL2, HEY2, HHEX, HLA-DMA, HLA-DQB1, HTR3A, ICAM1, ICAM3, ID1, IKZF3, IL15RA, IL18, IL2RB, IL4R, IL6, IRF4, ITGA5, ITGB1BP2, ITPR2, KDR, KIF15, KRT18, KRT8, LBP, LCK, LHCGR, LOXL2, LYN, M1AP, NANOG, PDPN, PHF11, PIK3R5, PIK3R6, PLK4, POLQ, PTGS1, RAPSN, RARRES2, REST, SALL4, SCNN1A, SDC4, SFN, SFRP1, SFRP2, SHCBP1, SIX4, SKA1, SLC7A2, SUSD2, SYDE1, TBXT, TEK, TLR2, TNNC1, TOM1L1, TPX2, UNG, VAV1, VIL1, WEE1, WNT16, YAP1
Column: mmc2.xlsx-Table_S1B-Unnamed_115

Genes (101): ACAA2, ADAMTS20, ADM2, AJUBA, ARHGAP45, ARPC1B, CCL26, CCN1, CENPH, CENPN, CHEK2, CIDEB, COL6A5, CXCL1, CXCL12, CXCL3, DDX60, DIAPH3, DSG2, ECT2, EGLN3, EMILIN2, EMP2, ERBB3, EZR, F2RL1, FBLN1, FCGR2A, FGFR4, FLNA, FOSL1, FOXA2, GPC3, HASPIN, HCLS1, HLA-G, HSPA1A, HTR1D, HTR7, ICAM1, ICAM4, IDO1, IL15RA, IL2RB, IL4R, INPP5D, IRAK3, ITGA5, ITGAM, ITGB4, ITPR3, KCNN2, KDR, KIF14, KIF18B, KIF2C, KRT19, LCK, LCN2, LIF, LYN, MNS1, NANOG, NCAPG, NSUN7, OCLN, PIK3R6, PPP1R13L, PRDM14, PRKCQ, PROCR, PROK2, PTK6, RAD51AP1, RARG, REEP4, RFWD3, RLN2, SCNN1B, SDC4, SFRP2, SH2D3A, SHC1, SLC16A1, SLC26A6, SMAD6, SNAI3, STEAP1, SYK, TACC3, TACSTD2, TAF4B, TLR3, TRPV4, UBE2C, USP44, WNT16, XIRP2, XRCC2, YAP1, ZC3HAV1
Column: mmc2.xlsx-Table_S1B-Unnamed_116

Genes (91): AASS, ADAMTS20, ADM2, ANKRD1, ANO1, APOBEC3F, ARHGAP30, CATSPER4, CAVIN3, CCN1, CDCA5, CECR2, CHRNA9, CLSPN, COL6A5, CXCL12, CXCL3, DENND2D, DNA2, ELMO3, EMP2, ERBB2, ETS1, F11, FAM20A, FBXO43, FCGR2A, FGF4, FLNA, FLT1, FOXO1, FZD5, GAL, GLI1, GPSM3, HCK, HDAC1, HERC5, HPN, HPSE, HSH2D, HSPG2, ICAM1, ICAM2, IL18, IL6, INHBE, INPP5D, IRAK3, IRF4, ITGAD, ITGAX, KIFC1, LAMC3, LIF, LLGL2, LTBR, LYN, NDC80, PHLDB2, PIK3R6, PLAC8, POLQ, POLR1G, PTPN6, RAB25, RSPO1, SACK1D, SALL4, SCNN1G, SEPTIN10, SERPINB3, SHC1, SIX1, SLC34A2, SLC7A2, SPINK1, STIL, SYCP1, SYDE1, TBXT, TEK, TLR2, TNNT1, TNNT2, TOP2A, TRABD2A, TRIM38, UACA, UNG, VASP
Column: mmc2.xlsx-Table_S1B-Unnamed_117

Genes (95): ADAMTS16, ADAMTS20, ANGPTL4, BORA, CABP4, CATSPER4, CBX2, CCL26, CCN1, CDCA5, CENPH, CENPK, CENPN, CLEC4D, CTSH, CXCR2, DIAPH3, DSG2, DTL, E2F1, ECT2, EFNA4, EMP2, ERBB2, ERBB3, ERN2, ETS1, F13A1, FEN1, FGF4, FGFR4, FLNA, FLT1, FLT3LG, FOSL1, FOXD1, FOXO1, FZD5, GFAP, HDAC1, HLA-DMA, HVCN1, ICAM2, ICAM3, ID1, IDO1, IL23A, INPP5D, IRF4, ITGAM, ITPR2, KIF18B, KIF4A, KNL1, LAMC3, LBP, LLGL2, LYN, MGME1, MND1, MYOCD, NRK, NUSAP1, PIK3R5, PROCR, PROK2, PTPN14, RAPSN, RNF212, RRAS, RREB1, S100A1, SACK1H, SCN5A, SCNN1B, SERPINB3, SERPINB4, SIGIRR, SIPA1, SLC26A6, SMO, SOX15, SPATA31C2, SPATA31E1, SPINK2, TAF4B, TERF1, TGFBR2, TLR3, TNFRSF1B, TP73, TRIP6, VAV1, WDR62, WNT3A
Column: mmc2.xlsx-Table_S1B-Unnamed_118

Genes (89): ACAA2, ALX1, B4GALT1, CCN1, CD300A, CENPK, CHST4, COBL, CXCL6, CXCR2, DSP, ECT2, ELL3, ERBB3, ERG, EZR, F2RL1, FBXO43, FES, FGF21, FGFR4, FLNA, FLT3LG, FOSL1, FOXM1, FZD5, GRHL2, GTSE1, HASPIN, HCK, HELLS, HFE, HLA-DOA, ICAM3, ICAM4, ICOSLG, ID3, IL23A, IL4R, IL6, IRAK3, IRF8, ITGA1, ITGA2, ITGAD, ITGAX, ITPR3, KDR, KIF11, KIF2C, KIF4A, LIF, LYN, MCM8, MYH14, NANOG, NEXN, NUSAP1, PIK3R6, PLK4, RAD51, RARG, RCC2, RREB1, S100A4, SFRP1, SHC1, SLC17A9, SLCO6A1, SNAI1, SOX17, SPAG5, SPINT1, SPN, SYDE1, SYK, TERF1, TGFBR3, TP73, TRIM15, TRIP6, TRPV4, TUBD1, VIL1, WDHD1, WNT16, WNT3A, WWC2, ZC3H12A
Column: mmc2.xlsx-Table_S1B-Unnamed_119

Paper: PMC5236011 (part 12 of 14)
